Paper: PMC12102849
Source: Rummagene, which extracts columns of genes from supplementary tables. Genes are given as human symbols even where the study used another organism, and not in the table's order.

Column: 13578_2025_Article_1408.nxml-Table_1-RBPs
Genes (13): CIRBP EWSR1 EZH2 FUS IL10 ILF3 MBNL1 PCBP2 PTBP1 QKI RBM15 RBM25 YTHDF2
